Paper: PMC8996538
Gene lists read by software from the paper's tables and supplementary files (Rummagene). Names were converted to human gene symbols, whatever the organism studied; row order is not kept.

Column: 13287_2022_2834_MOESM2_ESM.docx-0-Gene_name
Caption: transcription kit (TaKaRa, Japan), following the manufacturer’s instructions. RNA was quantified with NANO drop **2**  Additional file 2: Table S1. Primer sets for RT-PCR analysis. Table S2. Key resources table. Table S3. Electrophysiological characterization of cardiomyocytes generated from non-purified CDM3 group, purified CDM3 group, non-purified PBC group, and purified PBC group. Action potential (AP) recordings using whole cell patch clamp of hiPSC-derived cardiomyocytes from day 32 of differentiation. The AP characteristics used to classify cells into atrial-, nodal-, or ventricular-like. Includes MDP (maximum diastolic potential), peak voltage, APA (action potential amplitude), dV/dtmax (maximal rate of depolarization), and AP duration at different levels of repolarization (i.e., 90 or 50%). To determine the type of cardiomyocyte analyzed, subtypes were specified using the following characteristics: Ventricular-like, a negative maximum diastolic membrane potential (< -50 mV), a rapid AP upstroke, a long plateau phase, APA > 90 mV, and APD90/APD50 ratio < 1.4. Atrial-like, absence of a prominent plateau phase, a negative diastolic membrane potential (< -50 mV), and APD90/APD50 ratio > 1.7. Nodal-like, a more positive MDP, a slower AP upstroke, a prominent phase 4 depolarization, and APD90/APD50 ratio in between 1.4-1.7
Genes (45): SMOC2, SOX10, MYH7, CACNA2D2, TBXT, CACNA1C, KCNJ5, TBX2, WT1, VSNL1, TBX5, VIM, KCNQ1, KCNN4, MYL7, GJA5, TCF21, TNNT2, TBX18, MESP1, CPNE5, KCNJ3, GJA1, SHOX2, HCN1, MIXL1, NR2F2, TBX3, KCNE1, NKX2-5, MSX2, SCN5A, MYH6, CACNB1, SCN3B, MYH11, NPPA, GAPDH, MYL2, HCN4, GJC1, PECAM1, IRX4, ISL1, REC114
